Source: Rummagene, which extracts columns of genes from supplementary tables. Genes are given as human symbols even where the study used another organism, and not in the table's order.

Genes (6): C6, C3, C7, C2, C4A, C5
Column: 12913_2024_Article_12144.nxml-Table_1-Unnamed_0

Paper: PMC11673548
